Paper: PMC9870291
Gene lists read by software from the paper's tables and supplementary files (Rummagene). Names were converted to human gene symbols, whatever the organism studied; row order is not kept.

Column: fgene-13-873884.nxml--Correlated_gene
Caption: top 20 genes, ranked by Spearman’s correlation coefficients, are exhibited in Figure 6A and **Table 2**  Correlated expressional genes of CKAP2L in clear cell renal cell carcinoma (ccRCC) tissuesTOP2AKIF11KIF14ASPMBUB1BMKI67DLGAP5CENPFARHGAP11ASHCBP1BUB1DEPDC1NEK2EXO1NCAPHCEP55NCAPGESCO2SGO1HMMR
Genes (20): SGO1, ARHGAP11A, KIF14, ESCO2, CEP55, NCAPG, KIF11, ASPM, SHCBP1, EXO1, TOP2A, BUB1, BUB1B, CENPF, HMMR, DEPDC1, NCAPH, NEK2, DLGAP5, MKI67
